Source: Rummagene, which extracts columns of genes from supplementary tables. Genes are given as human symbols even where the study used another organism, and not in the table's order.

Genes (9): CRYAA, CRYAB, HSPB1, HSPB2, HSPB3, HSPB6, HSPB7, HSPB8, HSPB9
Column: ijms-26-01525.nxml-Table_2-Protein

Paper: PMC11855743
